Paper: PMC12057047
Gene lists read by software from the paper's tables and supplementary files (Rummagene). Names were converted to human gene symbols, whatever the organism studied; row order is not kept.

Column: 12866_2025_Article_4019.nxml-Table_1-Gene
Genes (7): ATG12, ATG5, CXCL10, GAPDH, IFIT2, ISG15, MAP1LC3B
